Paper: PMC11619716
Source: Rummagene, which extracts columns of genes from supplementary tables. Genes are given as human symbols even where the study used another organism, and not in the table's order.

Column: jem_20241442_tables2.docx-0-Table_S2_List_of_genes_in_the_MASH_score_signature
Genes (33): ABCC11, ADAT1, AHCYL2, AP3S2, CUL9, CYP1A2, ENO3, ETFDH, FMO2, GALNT10, GAS6, GLYATL1, HK3, HMCN1, ITGB3, KCNAB2, KIAA0513, KLHDC7A, MASP1, MBTPS1, NBAS, OGDH, PADI2, PAFAH2, PCSK6, RALGPS1, RPS6KA2, SIRPB2, SLC22A25, SLC35D1, SPATA18, SPRY3, ZCCHC24
